Source: Rummagene, which extracts columns of genes from supplementary tables. Genes are given as human symbols even where the study used another organism, and not in the table's order.

Genes (11): PTPRC ICAM1 CD19 CD14 NCAM1 CD4 CD40LG IL7R CCR4 IL3RA CD69
Column: falgy-04-1126012.pdf-1-Marker

Paper: PMC10353541
